Paper: PMC7940385 (part 1 of 2)
Source: Rummagene, which extracts columns of genes from supplementary tables. Genes are given as human symbols even where the study used another organism, and not in the table's order.

Column: Table_4.XLSX-Mapk_related_genes-Mapk_signaling_related_genes_curated_list_based_on_Biocarta_KEGG_PID_GO_ST
Caption: downstream nodes (e.g., transcription factors) were mostly downregulated (Figure 4F, Supplementary Figures S4F,G, and **Supplementary Table S4**)  Sheet 1: List of MAPK signaling related genes (curated using different databases) used in Venn diagram in Supplementary Figure S4H. Sheet 2: List of MAPK signaling related genes downregulated in Tbl1xr1 NSCs NSCs as in scheme of the Figure 4F. Sheet 3: Lists as in Venn diagram in Supplementary Figure S4H  Click here for additional data file
Genes (728): IKBKB, C5AR2, FASLG, SHC3, CCR7, ESR1, MAP2K5, WNT16, CACNA1I, RPS6KA4, ABL1, CAMK4, PIK3CG, OPRM1, CRK, PRKCZ, FSHR, FGF21, RYK, FGF8, TRAF6, EGR1, ARHGDIB, CACNA1G, MAP2K4, CCL26, MAP3K6, THBS1, EGFR, MAP3K15, YWHAZ, CCL8, HSPA1A, GADD45A, CACNA1A, ATF2, FLNA, LAMTOR1, BRAF, CCL3L3, FGF22, UNC5CL, FPR1, INSR, ADORA2B, C1QTNF1, CARD9, NFKB2, DUSP6, NOD2, TAB1, LEP, GNG12, CCL19, PTPRR, BCL2, MAP2K7, PDCD10, PRKD2, CCL20, MIF, DUSP5, ATM, MAP3K11, KITLG, RASGRP2, CACNB4, MUC20, EIF4E, DAXX, CAV2, WWC1, NELFE, IKBKG, S100A7, NDRG4, FZD5, CTNNB1, GNAS, PLA2G5, PLA2G4E, SHC4, CACNA1S, FGFR3, VANGL2, EPO, P2RX7, ARL6IP5, FGF6, PLCE1, GPR37L1, CDON, KDR, PRKACA, GH1, PYCARD, CACNA1H, PDGFRB, EFNA1, PEA15, TAB2, CACNG4, GRM1, PROK2, MAP3K7, IGFBP4, SRF, RASGRF1, FLT1, CREB1, AKT3, IRAK4, BMPER, IGF1, BMP4, CDH2, FGF19, FBXW7, FOXO3, STAT1, LTBR, YWHAG, RAPGEF1, AXIN1, FGF12, MAPKAPK3, KLF6, CACNB3, IRAK3, S1PR2, UBA52, RIPK2, OSM, MDFIC, MYC, PRKCD, RRAS, KAT5, CCL2, PTPN22, FGB, IGF2, MAPK4, MAP3K10, MAP2K3, PRDM4, IGF1R, CASP3, PTPN5, WNT5A, CRIPTO, MAP3K8, NTRK2, NOX4, UBB, ACKR3, AVPI1, MAPK10, XCL1, NEK10, UBC, DLD, GNAI2, PPP3R1, LPAR3, RELB, DUSP4, SERPINF2, CCL16, SH2B2, EPHA4, GHR, FZD10, PTEN, PDGFD, ZNF622, CCL3, EPHA8, FAS, F2RL1, ESR2, GCG, SHC2, PLA2G12A, ADRA2B, RIT1, STMN1, RAC2, MYEF2, PIK3CD, TIAM1, FFAR4, HRAS, FGF17, PLA2G2D, GPR37, GSK3B, MAP3K5, XDH, DNAJC27, GNA12, CALM1, AKT2, DVL3, DUSP15, CD44, IL6R, MUL1, SORBS3, FCER1A, CDK1, MAPK3, ADRA2C, DUSP22, NFKBIA, TRADD, CD81, HAVCR2, NFATC3, ADAM9, TRAF2, EDA2R, ECSIT, MYDGF, PLA2G2A, TGFB3, FGF2, MEF2A, GAB1, FGF4, FGF9, CALML3, MEF2D, GAS6, FGF20, PIK3CB, EHD4, DUSP2, CD14, SRC, CAMK2D, PPP3CA, ANKRD6, SH2B1, CACNA2D2, CRHR2, DUSP7, IL1B, TP53, GPER1, STK4, CCL22, PROK1, RPS6KA1, TNFRSF14, DUSP16, ERCC6, CACNA1E, MDFI, NFKBIB, FGF3, MAPT, GCK, RPS3, LIF, ZC3H12A, DUSP10, RELA, RASGRP3, CD24, TLR3, DUSP1, PLA2G10, KSR1, STAT3, MAPK8IP1, PDE5A, NLK, PRKCG, NTF4, ADRA1A, ITGB1, MAP3K14, CCL7, PLA2G2C, PTK2B, FLNC, CD27, TIRAP, MAP4K5, MAPK13, RRAS2, C1QTNF2, CAVIN3, TNFRSF6B, CX3CL1, TP73, TEK, SP1, TIPE3, HSPA1L, CCNQ, ARRB2, TNFRSF11A, ITGA1, MAP4K2, MID1, TAOK3, GRB2, FLT4, XCL2, KL, RAC3, HSPB2, NOX1, TIMP2, RASGRP4, MAPKAPK5, BMP2, ADRA2A, NODAL, CXCR4, EPOR, CAMK2B, CREB3, IL1R2, SEMA4C, PIK3R2, PPP3R2, PRKACG, ATP6AP1, GADD45G, FGF16, MAPK9, CD36, DIRAS1, CACNA2D3, MAP3K4, CCL1, RAPGEF2, ILK, PRKCB, DAB2IP, TAOK2, EIF2AK2, ADRA1B, KIT, TNFRSF1B, SPRY2, CACNG3, DVL2, MAP3K3, ERBB2, FGF5, TGFBR2, ERBB4, EDNRA, PAK1, CHUK, EZH2, CIB1, MAPK12, TNF, TLR4, TRAF4, MAP3K2, NPNT, PIK3R6, CREB5, TGFA, KLB, CCL5, FGF13, FOS, PLA2G3, CHP2, PLA2G2F, PIK3R5, CDC25B, MAPK14, SDCBP, IGFBP3, OPRK1, TRAF3, PDGFB, MECOM, FGF23, FGF7, FGG, IL11, CACNA1B, DENND2B, SCIMP, TGFB1, LAMTOR3, GCNT2, PLA2G4B, CDK5, MAPK11, HMGB1, NFATC4, RPS6KA2, HACD3, ADRB2, RAC1, ARAF, PSAP, EGF, SHC1, CACNG5, CACNA2D4, PDGFRA, CCR1, MAX, BORCS8-MEF2B, ALOX12B, RELT, MAPK8IP3, CALM3, DRD2, FGA, LAMTOR2, TAB3, PLCB1, IQGAP3, PAPPA, IRAK1, MAP2K1, MINK1, PPM1B, GLIPR2, MAGED1, YWHAE, FZD8, TNFRSF4, PPP3CB, PLA2G1B, ADCYAP1, DSTYK, SORT1, FGF10, MRAS, MAP3K12, CCL21, CD74, RIPK1, MAP3K13, CYSLTR2, FGFR1, HMGCR, CCL13, HMGN1, JMJD7-PLA2G4B, HGF, PTPN7, CALM2, FLT3, RAF1, TRPV4, MAP2K2, PLCG2, NR4A1, ICAM1, CDK10, ZNF274, INS, CAMK2G, MAP3K7CL, CACNA1C, HSPA8, MAPKAPK2, RIT2, SSTR4, CACNG8, CD40LG, HTR2A, DIRAS2, PRKACB, BAD, KIDINS220, DUSP19, CSPG4, CCN2, F2R, GNB1, CACNA1F, ARHGAP8, FLNB, SPAG9, IRAK2, TLR6, BANK1, S100A12, CALML5, NOD1, SEMA7A, C5AR1, CACNG2, MAPK8IP2, RPS27A, CACNG1, HSPA6, PDGFA, EDN3, GPR183, PRKCE, IL1R1, ALOX15, CACNA1D, MAP4K4, YWHAH, TNIK, P2RY1, RHOA, CDK5R1, ADAM8, ERN1, RPS6KA6, DUSP3, PDPK1, JUN, FZD4, EEF2K, AJUBA, IRS1, TNFRSF25, NPTN, FGF14, PKN1, ELANE, ALK, MAP3K20, MAPK1, PHB2, PLA2G2E, FGFR2, CCL11, C5, CACNG7, PPP3CC, NGFR, JAK2, CEBPA, SOD1, SYT16, TNFRSF1A, MEF2C, RASGRP1, RASA2, SLAMF1, LRRK2, MKNK1, MKNK2, NR2C2, TNFSF11, CARTPT, PDGFC, PAK2, NRAS, CSK, PLCG1, GDF6, HTR2B, TBX1, CACNB1, HSPB1, CCL14, IL6, CACNA2D1, LPAR1, STK3, IRS4, TGFBR1, PIK3CA, ARHGEF5, NGF, MAP4K3, BIRC7, ABCA7, KRAS, TAOK1, SAA1, DUSP9, ANGPT1, DRD4, MT3, PTPN11, DUSP8, BEX3, JUND, MAP4K1, RASA1, PLA2G6, BDNF, CAMK2A, FGF11, ATF4, BAX, CALML6, FZD7, HSPA2, PSEN1, ZEB2, MAPK8, RASGRF2, CDC42, TREM2, MST1R, ELK4, MAPK6, DDIT3, PHB1, NFKB1, SH2B3, GNG3, RASSF2, NFATC2, CCL18, PLA2G12B, PPP2CA, MAP2K6, SASH1, YWHAB, YWHAQ, TNFRSF19, TRIM5, MAPK7, RPS6KB2, EDN1, FGFR4, ADRB3, RPS6KB1, CCL24, PYDC1, CHI3L1, TPD52L1, CCL25, HSPA1B, CD40, IL1A, TLR9, CHRNA7, THPO, NENF, DBNL, CCL23, RPS6KA5, ELK1, PRMT1, EPGN, SOS2, PLA2G4A, FGF18, MOS, NTF3, MAP3K1, PDE6G, CACNG6, PIK3R3, CCM2, WNT7A, PIK3R1, FGD2, VEGFA, MADD, ARRB1, HTR2C, PDE6H, LGALS9, PRKX, SOS1, CSF1R, PELI2, NRK, IRS2, PRKCA, KISS1R, RUSC1, ADORA1, TGFB2, CCL4L2, MAP3K9, NRP1, TXN, GADD45B, CCL15, ERP29, FGF1, VEGFB, NF1, AKT1, SOX2, NTRK1, GAREM1, PAK3, CCL3L1, CCL17, HIPK2, NFKBIE, TNFRSF11B, KISS1, ARHGDIA, DUSP14, GPR55, GHRL, FRS2, RPS6KA3, CCL4, RAP1B, TENM1, SYK, NTRK3, PTPN1, RAP1A, TRPV1, C3, IL26, STK25, GNGT1, GRM4, ATF1, CRKL, PPP5C, CACNB2, EDAR, PPM1A, PRKAA1, TRAF7

Column: Table_4.XLSX-Venn_S4H-List_as_in_Venn_diagram_in_Figure_S4H
Genes (526): RRAS, IL11, MDFI, C5AR2, ATF1, GHRL, ACKR3, RASGRP1, KISS1R, ADRA2B, ARHGDIB, PROK1, S1PR2, PPP3R2, ADORA1, FGFR1, HGF, KITLG, IL26, RPS6KB1, MAPK4, GPR37L1, KISS1, MAPK3, NRK, GLIPR2, PDE6H, PLA2G2C, ALK, MAP3K10, NOX1, PLA2G4E, ZNF622, IL1R2, STAT1, MAPK11, CCL3L1, SHC2, IQGAP3, TNFRSF4, FPR1, FGF6, RIPK1, TRAF7, MADD, CD74, FFAR4, LRRK2, PPM1B, PRKCB, BDNF, RPS6KB2, CCL19, IRAK1, MAPK10, MT3, SLAMF1, KIDINS220, TNFRSF25, NFATC2, EDA2R, GADD45G, ARL6IP5, RELT, AVPI1, TRIM5, CACNG4, CCL4, KSR1, RAC2, CCL3, MID1, IRAK3, RASGRF2, SH2B1, UBB, DUSP7, BANK1, ADORA2B, TNFRSF6B, CACNB2, C5, RASGRP4, SCIMP, PDE6G, PLA2G1B, CYSLTR2, DIRAS1, SRC, CCN2, OSM, FGF21, IGF2, BMP4, MECOM, HSPA1A, ADRB3, ADRA2C, PLA2G5, CHRNA7, HTR2C, PDCD10, SH2B3, CAMK2A, MAPT, FGF2, MDFIC, NOX4, IL1A, MAPK1, XCL2, CACNA1C, ESR2, NLK, WNT5A, RPS6KA6, OPRK1, CACNB4, NODAL, KDR, FZD4, MAP4K2, TGFBR2, TP73, KLB, GRM1, KIT, TP53, MAPK8IP2, CAMK2B, ADAM8, PLA2G10, LTBR, MAP3K9, P2RY1, GH1, NPNT, GPER1, MAP3K20, PLA2G2A, CAMK4, PDGFRB, CCL14, CACNG1, PIK3R5, RPS27A, CX3CL1, PLA2G2F, ADAM9, MYDGF, CACNA1E, FGF10, HSPA6, RASGRP2, PAPPA, MAP3K7CL, EDAR, MAPKAPK5, NTRK1, IGFBP3, GNAS, CCL3L3, HACD3, STK4, HSPB1, CHP2, ERBB4, CACNA2D1, HAVCR2, C3, FLNB, RAC3, CRHR2, DENND2B, TIRAP, CACNA2D4, IRS4, PPP5C, CACNA2D3, PRKD2, SHC4, HSPA1B, WNT16, DVL2, DUSP22, ABL1, FRS2, CSK, CACNA1G, CACNG2, CACNA1S, FGB, BORCS8-MEF2B, CIB1, FGF1, MAPK12, TNFRSF1A, ADRB2, UNC5CL, NFKBIE, CACNA2D2, FGF13, ADRA1A, PKN1, GPR183, MAPK9, FGF22, CD40, CSF1R, ARHGAP8, PTPRR, ABCA7, CDH2, CCL4L2, TIAM1, FCER1A, EPOR, ARRB2, NTRK2, PLA2G2E, CCNQ, TNFRSF19, SORBS3, FGF8, MAP3K5, MAPK8IP1, ILK, XDH, ZNF274, FGF11, CD40LG, FGF23, PPP3CB, RASGRP3, EDN3, CHI3L1, NEK10, FGFR4, TENM1, CACNA1F, EPHA8, PLA2G2D, FLT3, C5AR1, DUSP14, TNF, SH2B2, IL1R1, CARTPT, FGF19, DRD4, CACNG3, TEK, NGFR, CSPG4, SERPINF2, CASP3, ARAF, GPR55, CHUK, FGF7, CREB3, PLA2G4A, TBX1, ELK1, MAP2K3, PTPN7, CACNG5, STK3, LIF, PTPN22, FGF12, HSPA2, CEBPA, CCL16, DUSP6, PDGFD, GAS6, GCG, CCL8, TGFB2, GNGT1, FAS, DDIT3, HSPA1L, TXN, STMN1, HTR2B, TNFRSF11B, RYK, MYEF2, ESR1, CDC25B, ITGA1, MIF, TNFSF11, EHD4, PRKCA, SYT16, CDK5R1, XCL1, FLT1, CCL1, ADRA2A, TIPE3, CD27, CCL22, SORT1, LPAR3, MEF2D, OPRM1, CCL20, MAP3K1, EGF, FGF16, PDGFB, ANGPT1, GPR37, CCL7, PLA2G12B, CACNA1D, MAGED1, PIK3CD, CTNNB1, PAK1, FSHR, RIPK2, C1QTNF2, CCL15, CACNG7, ALOX15, CALML6, RASSF2, IL1B, NENF, CRIPTO, CACNG8, ICAM1, TLR3, FGA, CACNA1H, PIK3CG, GNG3, GAREM1, CACNB1, CDK1, CACNA1I, FGFR2, MAPKAPK3, CD36, FGF9, TAOK3, TLR4, TNIK, FLNC, NELFE, MUL1, WNT7A, CAMK2G, RPS3, TLR6, MST1R, DUSP10, MAPK13, THBS1, LAMTOR2, FGF5, CCL17, EDN1, PRKX, FLT4, CD24, TRAF4, FGF17, CCL24, SEMA4C, ALOX12B, NTRK3, ARRB1, DUSP8, GRM4, DRD2, ADCYAP1, RAPGEF2, EPGN, JMJD7-PLA2G4B, EIF4E, TRADD, TGFB3, MAP3K12, CCL5, DUSP9, NGF, DLD, CALML5, TNFRSF1B, MAP4K3, LPAR1, CACNA1A, PYDC1, PEA15, PLCG2, NOD2, SHC1, IKBKB, ZEB2, PIK3R6, RASGRF1, PTPN5, TRPV1, PDGFA, FGFR3, SSTR4, GNA12, PLA2G4B, NTF4, CACNG6, LGALS9, LEP, FGF3, TRAF3, IL6, VANGL2, INS, PIK3R2, YWHAH, CXCR4, CCL18, PYCARD, EPHA4, GCK, P2RX7, NFKBIB, NTF3, ATM, EGFR, DUSP3, PRKCZ, THPO, FGG, FZD7, FZD10, CCR7, CREB5, PRKACG, BMPER, ADRA1B, TPD52L1, NOD1, TNFRSF14, DIRAS2, C1QTNF1, FLNA, CAV2, SASH1, TLR9, SYK, MEF2C, S100A12, DUSP15, TREM2, DUSP19, MAP3K11, KL, IL6R, PLCE1, BIRC7, FGD2, CCL23, SAA1, IRAK2, ERBB2, FZD8, MAPK7, SPRY2, CD14, CARD9, MKNK1, CRKL, ATP6AP1, ZC3H12A, PTK2B, CCL11, ELANE, VEGFA, IKBKG, HSPB2, PDGFRA, FGF20, CCL13, AJUBA, TGFB1, TIMP2, DAB2IP, PLA2G3, FGF14, CALML3, GDF6, CCL21, SHC3, S100A7, DUSP2, TNFRSF11A, EIF2AK2, CCL2, SDCBP, IGFBP4, CAVIN3, VEGFB, DVL3, MOS, PDPK1, GCNT2, MAP4K1, NRP1, IGF1, FASLG, CACNA1B, EDNRA, NDRG4, HTR2A, CCL26, MUC20, BEX3, RIT1, EFNA1

Column: Table_4.XLSX-Venn_S4H-Unnamed_1
Genes (28): MAP3K14, CREB1, DUSP5, BCL2, CALM3, SEMA7A, ATF2, PRKAA1, RPS6KA2, RAPGEF1, GADD45A, AKT3, PHB1, MAP3K7, MAPK8IP3, PRMT1, MAP2K7, PRKCG, NFATC4, AKT2, MAP2K2, MAP3K4, HMGB1, F2RL1, IRS2, STK25, GADD45B, EEF2K

Column: Table_4.XLSX-Venn_S4H-Unnamed_2
Genes (12): CALM2, PLCB1, CACNB3, PLA2G6, DUSP16, MAP2K6, RIT2, CD81, YWHAQ, KLF6, RPS6KA5, MAP3K15

Column: Table_4.XLSX-Venn_S4H-Unnamed_3
Genes (162): GNAI2, TRPV4, PRKACB, FOS, CALM1, PELI2, NR4A1, PDGFC, RPS6KA4, PSEN1, UBC, ANKRD6, TGFA, PPP3CC, SRF, IRAK4, MKNK2, FGF18, HMGCR, ERCC6, IGF1R, PDE5A, ARHGDIA, ERN1, TAOK2, NFKB2, JAK2, HIPK2, PROK2, HMGN1, MAP2K5, CCL25, INSR, RPS6KA3, GNG12, RPS6KA1, PPP3CA, MAP4K4, MAP3K13, PAK3, PAK2, FZD5, MINK1, PRDM4, MYC, PTPN11, STAT3, RAP1B, PIK3R1, RAC1, MAX, BRAF, YWHAE, HRAS, DUSP4, TGFBR1, MAP3K2, ELK4, MAP4K5, FBXW7, MAPK8, DBNL, FGF4, CCM2, NPTN, BMP2, TRAF6, RHOA, TAB3, RASA2, ITGB1, MAP2K1, DSTYK, CDK5, TRAF2, EGR1, ERP29, RAF1, BAD, GAB1, JUND, PRKCE, GSK3B, ECSIT, CD44, WWC1, TAB1, PPP3R1, RAP1A, RELA, YWHAG, SOS1, FOXO3, RRAS2, NFATC3, MEF2A, ATF4, RELB, LAMTOR3, YWHAZ, RASA1, GRB2, DAXX, PRKCD, PIK3CA, TAB2, TAOK1, RUSC1, MAP3K8, PLCG1, UBA52, YWHAB, NRAS, PTPN1, MAPK6, KRAS, PIK3CB, NFKBIA, MAPKAPK2, PLA2G12A, SOS2, PPM1A, PPP2CA, SP1, MRAS, AXIN1, EPO, BAX, CRK, SOD1, MAP3K6, JUN, MAP3K3, CDK10, MAPK14, PTEN, NF1, NFKB1, SOX2, PRKACA, CDC42, PIK3R3, HSPA8, IRS1, KAT5, CDON, EZH2, PHB2, NR2C2, AKT1, DNAJC27, PSAP, SPAG9, LAMTOR1, GHR, GNB1, ARHGEF5, F2R, CCR1, DUSP1, CAMK2D, MAP2K4

Column: Table_4.XLSX-Venn_S4H-Unnamed_5
Genes (675): FAM222A, AQP11, M6PR, PATL1, MED17, COMMD9, MAEA, TRAF5, ABI1, TBC1D19, HBP1, COMMD2, SLC67A2, MTRF1, TFB2M, CRBN, FAM216A, FADD, HASPIN, USP3, TH, MRPS15, WASL, OCIAD1, ANP32B, RELL2, VCF1, FANCA, TMEM65, SAP18, ATP5PF, TXNIP, TEX2, CLK1, FBXO36, STIM1, PHF13, TWSG1, KDM2A, PSMD8, PEMT, DNTTIP2, ATP5MC2, HAUS1, BLVRA, TMEM268, DNAJB2, RPL37, SZRD1, SF3B3, TSHR, ZBTB25, LRRC47, SRGAP1, KIF18B, SDF4, TGFBR3, YPEL1, URB1, SHLD2, GPATCH8, GSK3A, TSTD3P, PNISR, NDUFAF3, RRS1, YAP1, PDCL3, ANAPC4, PRDM9, HNRNPH1, RGL1, SAAL1, MIS18BP1, AKNA, GGA1, FMNL3, TANK, RPTOR, RNH1, PGGT1B, SLC25A33, TERF2, NUP153, ERBB3, MDM4, ZFAND5, FBRS, XIAP, LARP1B, SLC17A7, AMOTL2, DGUOK, AMH, TEAD1, TENT5A, KDM2B, PRR5, AP2M1, DOCK4, LIMK1, SH3PXD2A, COPS6, EPC1, SLC7A1, LAD1, BCAN, EBF4, PDCD7, ATOSB, OTULIN, POLR3B, HERC4, LRRC8A, CASK, PLEKHA7, CROCC2, CCSER1, DPP9, SOX5, PRCC, ZNF235, APTX, SDHC, SUCLA2, RPE, HLTF, WRAP73, CCDC184, PHF2, NUDCD3, RCBTB1, PSEN2, LENG8, SWT1, TRIO, FAM193A, NKAP, OIP5, PNKD, FBXO5, AHCYL1, CD300LG, FMNL2, SEC23B, PRPF8, HEMK1, TOP2B, KLF10, RPS20, BTF3L4, PHTF1, ADAM17, TSFM, TAF12, SLC37A4, MROH1, CNOT10, ELOVL1, ADCK2, TMEM234, PSMC6, ERICH6, TVP23B, TSPAN3, MAGEB3, ZDHHC4, ZCCHC8, NIPSNAP3B, COA7, DDHD1, PREX2, DDOST, SH2D2A, EIF2B1, RBM4, SLC50A1, ATG12, NCAPH, UTP14C, CPT1A, TMOD3, KCNAB2, SIK2, FADS2, PEG3, PGS1, FHAD1, COP1, IER3, DERL2, EIF5B, NFYB, DNAAF2, SPHK2, RNFT2, HNRNPA0, LAS1L, EFR3A, MTFR1L, ENDOG, MPDU1, WBP2, DENND5A, TAF10, MGRN1, NPDC1, POLH, ARFGAP1, LIPT2, CCDC59, ATAT1, SERPINH1, SLC39A9, RNASEH2C, SYT3, IFITM3, DNAJB4, SOX13, SYMPK, DTWD1, DFFA, EPCAM, MRFAP1, NSUN6, UIMC1, PPP4R2, DNAJC16, SHMT1, GLRX2, ACTL10, NDUFB5, KCTD2, ARPC2, SMG6, TENT4A, PUM3, ATRAID, GPR83, LSM2, COX6C, RUNX1T1, TMA16, FBLN1, TMEM37, USP32, AEN, MRPL44, HINT2, ZBTB7A, PPIP5K1, ABHD3, SEPTIN10, DTNBP1, SMG1, HDAC4, SNX17, RYBP, TMEM115, IBA57, MPC2, RBM11, FARSA, CEP135, LLGL1, ERLIN2, LHPP, SELENOF, METTL5, NSMCE3, RUSC2, FBXO33, ACO2, SCD5, RHBDD1, ITGB5, FLOT1, CARD19, AAGAB, CDC123, TMEM70, TMEM134, WRNIP1, TMEM127, ZBTB42, GIGYF2, NECTIN3, PSIP1, CLCN6, ZFP3, VCPIP1, LUC7L, TADA2A, CEP55, TMEM106C, IFT38, CUL4B, NR2F1, TRIM39, SERTAD2, RFX1, KRT78, MAMDC2, GOLIM4, MRPL23, TEN1, YKT6, RAB33B, DCAF12, ID2, GCSH, HECW1, ABCC1, TAF9, LEMD2, STAU2, PAM, INSYN2B, ATXN2, RBCK1, FLVCR1, ST13, POC1A, LPIN2, RASL11B, SNRNP35, CDK7, CYB5D1, LURAP1, CTDSP2, EMC3, PPM1D, ATAD2, NTN4, CENPV, SPRED2, JOSD2, FLT3LG, H3-3A, PPCDC, SMIM15, INPP5B, GTPBP2, RAB15, AGFG1, RBM18, RNF38, PRKCSH, LRP6, CLDN15, PPP4R4, RNF44, ELOVL4, SRFBP1, GPR156, B3GAT3, ENDOV, CALCOCO1, USP2, DIP2A, KIFAP3, THRB, CLEC16A, DMAC1, DDX28, CREBRF, MTMR2, ACP6, SNW1, SEH1L, GSTZ1, SELENOM, CTU1, SIRT3, ACAT1, KCTD6, SLC6A9, PTPDC1, SCIN, GNAL, DHX9, WARS1, TRAP1, KLHL22, MRPL20, LANCL2, CDKN2AIP, HES1, RRP12, UBN1, HEMK2, UPK2, ADNP2, GPSM3, EFCAB6, RALB, IL4I1, UNK, DCBLD1, YIF1B, ZNRF2, TRAPPC3, AXIN2, PEX3, DPY19L4, GPR151, GCC2, NDUFS7, GATA6, SRGAP2, LEMD3, FDX2, RFC2, CD109, AFG2B, ASB1, NUCB2, DYNC2I2, SLC25A1, ERAL1, ROCK1, CCDC107, TRMT44, EXOG, AGPAT1, LARS1, CBX8, AAAS, EIF4A3, ELP6, RPL29, CDK15, MED21, MTPN, MRPL19, INIP, GET4, FAAH, CCAR1, IDH3B, TMEM202, ENTPD5, WDR90, ZHX3, TOP3B, YIPF6, EPM2A, SEPTIN7, TBC1D14, S100G, UFC1, CYP1B1, KAT8, PLCB3, SPO11, ERO1A, SORL1, ARHGAP12, RAB4B, TRIM27, B4GALT7, NHP2, PHF20L1, MED11, RANBP10, PSMD3, TRA2A, CHCHD5, RABGEF1, CAMKMT, FAM32A, FHIP1B, NUDT13, ITPKC, PIAS1, COX7C, LMBR1L, MTFMT, TMEM170B, FEZF2, DAGLA, NYX, CSF2RA, PLK3, FASTKD4, RCOR1, ARID3B, ZXDC, FRA10AC1, DDX47, WASHC1, FLII, ZFAND1, R3HCC1, GABRD, LIMK2, KLHL12, FIGN, MAP1S, QTMAN, FAM20B, CCDC88C, GPRC5C, WIPF1, SSR3, HYCC1, NVL, GTPBP8, ALPL, FAM110C, RSL24D1, PROSER1, CENPB, NKIRAS1, PCMTD1, KCTD15, P4HA1, SIRT2, STAC, TASP1, MAP3K21, MSRA, WDR77, GPR161, POLR3K, PSMA2, SASS6, SNX27, RPP14, CEP164, EEF1E1, GALE, HAUS6, SNX14, CCDC71, PHF24, KLC4, POLR2A, MRPL9, TYSND1, PTBP2, KIF3A, SLC35F3, CANT1, NOC2L, RPS12, DENND1A, LSM4, HOXC10, PFDN2, PARD3B, GOLGA7, RNF7, TAF5, ZBTB43, DRAM2, TMX4, FYTTD1, SLC35E4, RPRD2, RCN1, DHX38, RPL7, MORN1, GET1, NCOR2, EIF4A2, MCRIP1, CPSF1, PLSCR4, ZCRB1, MRPS18B, ZBTB7C, TYW3, DRG2, RNF217, COQ10B, TNRC6C, STON2, DSN1, PPP2R3C, BIRC6, CASP8AP2, TMEM184C, CORO7, UTP6, FBRSL1, MARCHF4, NCEH1, SBDS, MARS2, LZIC, PALS1, AAR2, PSMC3, TBCE, TRIR, FBXL22, DDX56, FAM174A, CAMLG, PTPRK, SREBF1, COMMD7, PTAR1, FKBP9, PDK1, GSN, TPST2, NDUFA9, ODF2, HMBS, COX5A, TBP, SAR1B, ELP1, MTCH1, ANKRD1, SAP30, RAB1B, COX5B, GSTM1, SRSF5, TMEM147, SMAD3, RAD51AP2, TNS3, VPS53, TMEM242, SCAF1, SNX24, NAA15, VAMP4, SRPRB, CLIC5, TMEM35B, ATL3, WDTC1, TAF1, RRP1, SRCAP, COQ2, TTC28, ATP9A, IKZF5, NLE1, HEATR5A, LIAS, SKP1, B2M, CNR1, GCH1, GNA11, PML, GTPBP1, POU2AF3, VPS26C, SDHB, PAFAH2, TRIM65, CPQ, YJEFN3, DSP, HSPA4, STK40, HARS1, TSSC4, SLC35B4, RSF1, BBS9, APPL2, COX14, PDIA3, UTP11, UBXN1

Column: Table_4.XLSX-Venn_S4H-Unnamed_6
Genes (384): APLP2, HIVEP2, MEGF10, PARL, PLEKHA3, CMTM3, PDE4DIP, AGTRAP, SIRAL1, RGCC, CCSAP, WARS2, CNBD2, CC2D1A, ALKBH2, TOMM22, SLC22A17, RPL34, PRDX3, ACBD3, TTC21A, ZUP1, MARK4, ADSS2, ARCN1, HSDL2, NUDT7, PCYT2, SPOPL, JAZF1, SUSD2, SNX20, MFSD11, MLF1, SYNC, MRTFB, PANX1, FBXO6, PLPBP, DAZAP2, DPH6, SERPINB5, IQCB1, FGD6, TCAIM, MYCBP2, DIP2B, TRNAU1AP, SLC12A8, NDUFAF6, RBPMS2, JAK1, SPCS1, RGS3, ARTN, EVI5L, CCNH, MDGA2, KLHL23, PROC, CLINT1, PPP1R13L, PRPF3, PPP2R5D, PRKRIP1, UCHL3, TAFA4, SLC20A1, ATXN7, MKRN2, SPTBN2, FOXN3, LRPPRC, RLF, CAPN11, APP, IER5, RBBP5, FOXJ1, ECT2L, FKTN, USP51, SUOX, ADGRB1, NEK7, ATP5MK, ABCF2, DCK, TMEM179, LARGE1, GDF7, FRRS1, PEX5, KIF26B, GBE1, TRIM17, FAM199X, CERS3, ERCC1, SLC16A10, CTIF, PGF, PIGQ, SGPP1, DENND2A, DERA, ADD1, TMPPE, WDR82, LMF1, SPACA6, ZCCHC9, NRDC, RTKN2, MAML1, AK2, CEP57, GMNN, NCALD, PACSIN1, MEX3D, NPM1, CAVIN4, TMEM39A, PGM1, NINJ1, DLC1, MAGIX, NEMP2, PGAP1, MVB12A, ANKRD12, POLR3E, SAP30BP, DNAJB14, RPL9, STON1, ATP5IF1, PRSS12, NES, SLC7A10, LHX5, ARPP19, TSKU, FOXRED1, PLSCR3, CDC23, ABCB6, DAPL1, LMBRD1, SPC24, LCA5L, SMC2, MTMR14, RBMXL1, ASF1B, HIPK1, EGR4, VMA12, DIAPH3, VEZF1, AKAP8, HSPA12B, ZRSR2, NRCAM, GMCL1, NUP85, RANGAP1, VPS11, ASB18, NSUN3, PTGER4, DIS3L, ANO6, SCML4, KAZALD1, SLC12A4, PRKG1, SMLR1, CEP128, CDH24, TMEM164, SERINC5, ENTPD6, SLC25A23, CFL1, SECISBP2L, DNASE2B, TLK1, POLB, TRIB2, PTTG1IP, SSC4D, CCDC30, PAQR5, CCNB1, SDK1, FBXO10, PPP2R5E, IL6R, FOXB2, RAB40B, STAMBP, MLPH, OAZ3, CCDC92B, MRPL15, CDC25A, JAKMIP1, LANCL1, RET, MEIS1, PUF60, CREBZF, AGFG2, SCCPDH, SLC37A3, PRKAR2B, LYZL4, RAB20, SHISA3, CCDC112, TYRO3, CYRIA, OPTN, SFR1, LYPLA1, DNAJC9, ZFP28, MPC1, BCAS3, CCDC85B, ELMOD2, SMURF2, ACTRT2, PRMT2, SLC25A39, DLGAP3, PIGM, MON1A, CLU, SEC61A2, NR3C1, ANXA7, SACM1L, CHAC2, MB21D2, RBM24, BACH2, SIK1, LRIG3, SOAT2, MTIF3, TIMP3, ARFGAP2, TARS3, ING2, PPP2CB, THAP3, RFX8, LRP4, SNX29, NTMT1, ASL, DIPK1A, CAPZB, MOCS2, TUBB6, RRAGB, PPP1R1B, CREB3L1, SMARCD3, DLX6, DDX20, TMEM123, GRB14, MOK, LCMT1, KIF7, FLNB, MAP10, CDV3, KLF15, TXNL1, LASP1, SRP14, DGAT2, LMAN1, CDR2, RBM45, POLD1, MANBA, FBXO4, AARSD1, MCM3, MRPL13, FBXL4, FJX1, ATAD1, PARP6, NT5C2, MRPL3, PAFAH1B2, CRLF3, TASOR2, HEXIM2, UBE2N, ALG6, ETFA, GPX8, EEA1, ARHGEF25, RUBCN, UGDH, PIH1D2, SMAD2, METTL16, SLC38A1, OTP, SPRYD7, GPR155, MBIP, AKAP6, POLR2K, MCUB, DGKI, MYH10, MSMO1, PARVA, LGMN, TFF3, UBXN2A, GRK4, RASIP1, COQ10A, UBA5, ERICH1, PIGT, HYCC2, PYGB, ANP32E, NMU, SCAMP1, CHRD, ZC3H13, KANSL1L, GLS, PDZK1IP1, SLC26A4, CSNK1G3, PARP4, MCM10, TSPYL5, ST3GAL1, EPHA2, COPG2, LRFN2, NKX6-1, NOL7, SH3PXD2B, ARHGAP29, NAF1, RHEB, MSRB2, TSC22D1, ST8SIA6, ANAPC1, MATN4, LCORL, ABCC12, ZFPM2, NUDCD1, TRMT10B, TIMM44, TXNDC8, COMMD6, HIVEP3, P3H4, CAPRIN2, GGA3, TOR1B, FBXO25, AJUBA, CDK9

Column: Table_2.XLSX-Venn_4E-List_as_in_Venn_diagram_in_Figure_4E
Caption: n: Ctrl = 5, KO = 5, p = 0.9055; one-way ANOVA. See also **Supplementary Tables S2**  Sheet 1: Results of DESeq2 analysis of RNAseq data between Tbl1xr1 KO and control (GFP) NSCs. Sheet 2: Lists of differentially expressed genes (DEGs) divided in down and upregulated. Sheet 3: Complete lists of Gene Ontology and KEEG pathway analyses performed on DEGs. Sheet 4: Lists as in Venn diagram in Figure 4E. Sheet 5: GO analysis of genes that are both upregulated and TBL1XR1 targets. Sheet 6: GO analysis of genes that are both downregulated and TBL1XR1 targets  Click here for additional data file
Genes (1009): GJD2, UVSSA, PHYHIPL, LRRC4, KLF7, FRZB, MIEF2, SLC1A3, TENM3, STAG3, BACH1, CAPN5, SUSD4, TSPAN5, TIFA, AKTIP, PCDHGA6, PABPC5, SLC38A7, LRCH1, NRAS, MEX3C, RAB6A, IL33, TMEM41B, SYT9, NSD3, EHD3, ARHGEF26, RPS20, GPX8, LIMS1, GALK2, PRKCI, CREBBP, AKAP7, TXNIP, SEZ6L, TNFRSF21, TBL1X, SP5, PLA2G4A, WASL, VHL, FHIP2B, RAB11B, CTSD, GLUL, RAB2A, ME3, EFCAB11, DPY19L4, PCDHB2, ANKRD55, ZBTB4, DRC9, DBX2, NAV1, NLGN3, GRIA4, CRLF1, ANGPT1, UBC, ETFDH, FAM120C, RASA3, NEU1, RANBP10, MSRB3, DUSP26, CLU, PCDH10, TSHZ2, CCDC39, GNA13, SCRG1, GALNT10, SDF2, ATP9A, ACOT2, PDE11A, SHC4, PCDHB5, NFIX, CMTM5, PAG1, OLFML1, ITGB8, CPT1A, PDE2A, TRIM66, TMEM127, OMG, RELN, TBC1D22B, GDPD2, ITGAD, IRX5, MEGF11, PPARGC1A, GALT, SLC66A2, H2AC6, MKRN1, RNF13, ARHGEF10L, CD82, SPATA1, STX17, MARCHF2, AGA, AFAP1, LYL1, FOXJ1, CRAMP1, TMEM263, PATL1, SGPL1, SEL1L, ARHGAP44, BBS1, CCDC141, NEBL, RGCC, RIC8A, DAAM1, VPS37A, SLC39A5, ETFRF1, ANKS1B, CHM, SIRT2, MAML2, MORN3, RASL10B, SDCBP, USP11, PTP4A1, TBCK, RAB43, IGF1, XYLT1, DAAM2, LRRTM3, FAM13B, PCDHGA10, CBLN4, FAT3, PDE3A, SLC17A5, ALS2CL, ABAT, SFXN4, FCHSD2, GUCY1A2, NAXE, TPCN1, IKBIP, LYPD1, CPEB3, SLC24A3, NEK3, SLC38A9, PROB1, SLC9D1, FUT9, GLMP, ARL8A, H2AC25, ARHGEF7, GJC2, CNN2, ALCAM, CP, BEND7, MAMDC2, KLC2, PHYHD1, KAT6B, SLC35A5, NACC2, DENND4A, PLCD4, SOX21, ADRB1, SAMD12, RCBTB1, PCDHB9, CPXM1, GOLGA1, DECR1, GRN, KLF4, EPS8, NFIA, TVP23B, ARID5B, DPP6, NPC1, AMIGO2, REV3L, TGFB2, SLC25A34, CSPG4, SCYL2, TRAPPC10, NCKAP5, SPEG, HELT, ZDHHC15, TBC1D12, FOXK1, GALM, TMEM47, TXNDC11, PRPS2, RNF180, NRXN3, BCL9L, MDGA2, EPB41L3, KRT10, ASH1L, PCDHB8, DIPK1C, PCDHGA3, SALL3, PPP1R14C, HEMK1, SGSM2, SHISA4, PELI2, PLPP3, CDK19, MOK, TLE3, KLHL32, LGALS8, SEMA3A, SLC4A2, TNIP1, PYGB, RHBDF1, LEPROT, SLC29A3, ATXN1, PPP1R12A, HEXA, SYVN1, DECR2, TAB2, FBXO2, LRP6, APPL2, GSTA4, EGR2, RETREG1, LRIG1, BFSP2, IL18, FAM229B, GFPT1, ERLEC1, SLC12A2, BRINP3, SCPEP1, ATP6V0D1, CHPT1, ROBO2, KDM5B, ITGA2, RAB10, TMEM106B, PCDHGA7, RNASEL, SYNJ1, TDRD7, MXD4, TAFA5, POLR3K, TMEM132E, ZFAND5, ZC2HC1A, KIF3B, MEF2C, TRPM7, CLXN, PLD1, SH3GL2, LPIN1, ANTXR2, TMEM229A, PLEKHG2, MR1, NOTCH2, CTNS, MTCL3, SS18L2, SRD5A3, SBK1, RBM46, PTPRZ1, GRID1, TNKS2, HOOK3, ZFHX4, MEIS1, SPMIP8, RND2, STX5, ELFN1, PARP11, PKIB, WDR26, CADM1, SEC11C, COL9A1, CPPED1, PCDHGB1, WLS, VPS26C, SKIL, PCDH9, ADAMTS6, NBEAL1, CFAP54, PIGS, KLHL3, SPON1, ABCA1, LMBR1, CNPY4, FOXP2, SLC37A3, GPRC5B, COL9A3, SCYL1, PTTG1IP, ARPC1A, ATP6AP2, GRM5, ACP2, PCDHGB5, GAB1, HDAC8, PBX1, SEC22B, PIP5K1B, LTBP3, MARCHF8, CKAP4, PRKX, RETREG3, PID1, MMP16, EVI5L, CCDC122, TIMP3, RC3H2, P2RY2, KLHL21, SKAP2, XKR6, SPIRE1, ARSK, CTSL, CDIPT, CD63, RNASE1, SLC30A10, APBA1, PIK3R1, VWA8, PCDH11X, NPL, SGCB, ECM2, ADGRB3, SERP1, MTMR3, TSPOAP1, MYO10, KANSL1, ACOT13, ALPK1, RIMBP2, DDR2, SEC31A, GNG12, ADHFE1, PRXL2C, ASPH, S1PR1, MARF1, CACNA2D1, SGIP1, GLG1, PCDHGA12, SQSTM1, CEP19, GRK4, USP24, IQCK, PTPRE, F2R, PHGDH, FNBP1L, NCAM2, FAM171B, CLIP2, ATAT1, HOGA1, REEP2, LRRC75B, FBP1, JAM2, COX6A2, NAGLU, H3C4, CNTN1, PCDHB12, ANKRD34C, DBNDD2, CDH19, IMPACT, DLG5, GPD2, SOWAHC, ARAP2, TNPO1, CPNE3, RORA, JMJD1C, ITGAV, TJP2, MYO1E, POPDC1, LDAH, NTRK3, IDUA, FLRT2, GSTT1, RENBP, RPH3A, WSCD1, MIGA1, SLC1A4, BLTP3B, PCDHGA8, SLC25A26, ARID1B, GNPTG, SELENOM, EPS15, RAP1GAP, DOCK3, LRP1B, MBNL3, SYN3, PCDHGA2, PPFIBP2, PABPC4L, NSUN7, FAM184A, LAMP1, SPPL3, SERPINH1, SH3D19, RHBDL3, SGSH, VAMP2, CPEB4, GJC3, FRYL, P2RX4, KIF1C, UCKL1, HACD2, TLE2, JAG1, SMIM10L1, ITPKB, PCDHGB6, FAM110B, NFAT5, ATOSB, NOTCH3, FGD6, TXLNB, CREB3L2, ITIH5, TPCN2, ZBTB1, UGP2, DNAH8, SLC15A2, BAX, EPB41L2, PCDHGA11, ARVCF, AQP4, DGKI, CTIF, GAREM1, INSR, PLEKHF1, TBL1XR1, PRKACB, HHIP, CDH11, CALCOCO1, PRXL2A, TPMT, WASF3, SLC25A48, GNAQ, MICU2, HELZ, CD180, CELSR1, F8, SCAMP5, TMEM14A, SIPA1L1, SNN, DYRK1B, LCORL, PTPRA, NR1D2, KAZALD1, UAP1L1, RBL2, LRTM2, KCNK1, SAMD4B, ATXN7L3B, SLC26A1, HSDL2, FRMPD1, ATG12, PLA2G7, CFLAR, FUCA2, DRAXIN, EEIG1, TENT5A, PTPRT, IGF2BP2, SLC12A4, KCNN1, SPATA6, SERPINE2, QPCT, MT-ND5, POGK, ZBTB24, HIBADH, ZFP36, TMEM62, MAGT1, PCDHGB4, SASH1, RSRP1, NCOA6, KLF12, VCAM1, UTY, IL12RB2, EGFR, GLP2R, ZHX1, CCDC88A, EYA1, COL11A1, CD36, COG6, RNF38, OS9, NR2C2, TCF7L1, SAMD8, GPD1, STXBP4, MTERF4, SCFD2, NTN1, ANK3, NR4A1, ERBB4, TRAK1, PCDHB3, MMP19, MYT1, TSPAN14, IFITM3, BCKDHB, DCDC2, TSC1, CLGN, PCDHB10, NOXO1, SLX9, CCDC38, PCDHGA5, DNAJC15, RBMX, LIMD1, CHCHD6, MPPED2, KMT5B, LPAR4, TLR3, CRLF2, MYO6, AGRN, TCTA, MDFI, AP1G2, HNMT, BARX2, IRX3, DAG1, CCNC, CMTM3, NDEL1, ATP6V1D, PER2, ADAMTS9, PCDH17, APH1A, WIPI1, BHLHE41, GSTZ1, CCSER2, PRDM16, PPP4R4, PLTP, PCDHGA1, PMM2, PAQR8, PLXDC2, GATM, ECI2, GALC, TMEM144, FLCN, TXNDC16, POU3F4, PLAAT3, CCDC24, MAPKBP1, NPTN, ANKRD12, PDK2, DSCAML1, INHBB, NTPCR, GCC2, TGFA, SAMD9L, LMAN2, AIF1L, PCDHGB2, BMF, RLBP1, ACP4, PURA, MBOAT2, CREG1, AFF1, NCALD, CXXC5, PPP2R5A, LRCH3, SMIM14, MECOM, APIP, SFRP1, TRIP12, THRB, BDH1, SFMBT2, PCDH18, IGSF9B, RNF182, CAMK2D, FAM174B, PFN2, GRAMD2B, SEC62, PEX11A, BACH2, SCRN1, PCDHB4, SNED1, SELENOS, ENAH, DCAF5, GHR, DOK7, KIZ, CUX2, REEP3, AP3D1, TNK2, CADM2, ZFHX2, POLR3GL, TAOK3, MT-ND1, CTSO, FAM13C, PCGF3, ADAM22, SPACA6, MRO, SRPK3, DCAF10, PPM1H, TSTD3P, GPT2, SDSL, GPAT2, MRTFB, VIPAS39, RRAGD, ITGA1, RNF115, CDK6, B3GLCT, KIFAP3, SMOC1, SLC1A2, OAZ2, GPX3, MFSD11, SPNS1, SETBP1, MT-ND6, DMRTA2, HMGA2, GPR37L1, CNTN4, FBXO11, TLCD5, RIT1, ZIC4, AKT3, ACBD3, SPPL2A, KMT2E, HACD3, EBF1, ZFAND3, ORAI1, CSF2RA, SVIP, PSPH, PYGO1, RBM5, FOXP1, EMP2, KCTD5, TRPM3, SLC38A10, CYLD, LAMP2, ACOX3, LMBRD1, CTSB, CARMIL1, ZKSCAN7, FZD3, ANXA5, IFIT2, PHF1, HEPACAM, ZSWIM5, PPIP5K1, CDK14, TMEM100, OLIG2, MBNL2, ARL14EP, TCFL5, RRAGC, RAB14, RBM18, SLC14A2, EGR1, CCDC190, MBTD1, MARCHF7, PALM2AKAP2, SELENOW, SHD, LMCD1, NUDT12, TOR1AIP1, SVEP1, KCNA6, MAP1LC3B, SLC25A36, INPP4B, ATP8A1, MITF, GRIN3A, VPS13C, OVCA2, LRRC51, SGK3, KCNC2, AUTS2, CYB5R1, PELI1, ABHD5, CLCN4, CDKN2AIP, NF2, MCOLN1, RALGAPA2, SORD, TRIB2, ADAMTS5, ST3GAL2, EGR3, MAP3K1, TOX, RAMP1, IKZF2, AMER2, RIMS2, MERTK, ALDH3A2, PROS1, PCDHGC5, LDLRAD4, PTPRK, BMP3, USP16, ITPR2, PIKFYVE, PDLIM3, YPEL3, SPARC, RUFY2, PCMTD1, PDGFRA, COG7, ELK4, SOX9, VPS13D, SESN3, APBB2, AGMO, REEP5, BRINP2, HIF1A, VGLL4, STON2, CMYA5, PACRG, ADGRL3, TLCD1, PIEZO2, CDH6, SCG3, VCAN, PCDHGA4, NATD1, SNX32, IMP4, RMDN1, AP3S1, FLNC, DLGAP1, TMEM198, CCNL1, CCDC80, MAN2B1, HOXA1, NPC2, JKAMP, RAB3GAP1, EVI5, PRKCQ, SAMD14, ARHGEF3, CX3CL1, FN1, OSCP1, DPP7, PLD2, GSAP, SLC7A2, SLC30A1, DNER, ELF1, FKBP14, HHIPL1, SLC4A3, PCDHGC3, SOX4, DRAM2, HSD17B11, PDE1C, ID2, ETS1, SEC23A, WDR17, PEBP1, ERF, LSAMP, MARCKS, DTNA, SLC25A33, SPRED3, NR1D1, ALDH6A1, S100B, NTM, ADNP, LRIF1, MGRN1, ELAVL4, CRYL1, BMPR2, TMEM63A, WWC2, CHRNA4, SORCS3, PRKCA, DMRTB1, PLEKHO2, ABHD2, IRAK4, NEUROG2, ARHGEF25, FERMT2, ABCD3, ARL4A, FAM234B, PCDHGC4, PDLIM2, PARP4, NHS, TCEAL9, PLXNB3, SLC7A11, SUMF1, MIDN, SNX18, TBC1D19, MFGE8, PCDH7, FBXL20, DMRTA1, VSTM4, SMARCD2, ID4, GPR173, LHFPL3, TBC1D30, THAP2, KIDINS220, NPAS3, LMO7, S1PR2, PLP1, PCDHGA9, AKAP5, LIPA, ASAH1, NXT2, CFAP210, CHD7, GNB5, WIF1, PCDHGB7, SOAT1, PLOD1, UBXN2B, PARP3, PARP8, MAP3K2, LACC1, COL5A2, LRRC4B, CCDC175, RFTN2, ADRA1B, FOXN3, FAM135A, FAM114A1, FAM228B, PTCH1, ADGRG1, PCDHB14, OXCT1, HMOX1, TRIO, PGPEP1, LMO4, FZD6, FAM217A, TRIL, IL17RA, SLC7A3, GMEB1
